Paper: PMC7339471
Source: Rummagene, which extracts columns of genes from supplementary tables. Genes are given as human symbols even where the study used another organism, and not in the table's order.

Column: 12957_2020_1926_MOESM1_ESM.xlsx-mutation-Gene
Caption: (Fig. 4 and the detailed data of comprehensive genomic profiling is shown in Supplemental. **1**)  Additional file 1: Supplemental 1
Genes (27): AKT3, ARID2, ATR, BIRC5, DICER1, EGFR, ESR1, FAT4, GPS2, GRB2, HIF1A, KEAP1, LATS2, NCOR1, NOTCH1, NRG1, PDCD1, PIK3CA, PIK3R2, PPP4R2, PRDM1, PREX2, PRKDC, ROCK1, SHH, STAG2, TAF1

Column: 12957_2020_Article_1926.nxml--Genes
Caption: (Fig. 4 and the detailed data of comprehensive genomic profiling is shown in Supplemental. **1**)  Outcomes of postoperative tissue-originated comprehensive genomic profiling1st operationPIK3CAEGFRNOTCH1FAT4STAG2ATRPRKDC
Genes (7): ATR, EGFR, FAT4, NOTCH1, PIK3CA, PRKDC, STAG2
